Gene lists read by software from the paper's tables and supplementary files (Rummagene). Names were converted to human gene symbols, whatever the organism studied; row order is not kept.

Genes (9): ACTB, DNMT1, DNMT3A, DNMT3B, FKBP5, GAPDH, TET1, TET2, TET3
Column: 41398_2023_2345_MOESM1_ESM.docx-1-Gene
Caption: description of postmortem diagnoses, method of suicide, medication at the time of death (Table **S4**)  Supplementary Methods and Figures

Paper: PMC9925759
